Paper: PMC10556790
Gene lists read by software from the paper's tables and supplementary files (Rummagene). Names were converted to human gene symbols, whatever the organism studied; row order is not kept.

Column: main.nxml--Unnamed_1
Caption: dataset was further analyzed with DAVID Bioinformatics Resources v.6.8 (24, 25). As shown in **Table 1**  Identified mitochondrial proteins in CLPXfind/FT293ΔCLPX cellsGene nameACAA2ACAT1ACO2ACOT7AK2ATPAF2CHCHD2CHCHD2P9CKMT1ACSDYNLL1ECHS1ETFAHADHAHADHBIDH3AMRPS27MRPL12MT-CO2PABPC5PDHBPPP1CCPYCR2SFXN1SOD1STOML2CLPPCLPX
Genes (27): PABPC5, ECHS1, ACAT1, MRPS27, CLPX, HADHA, MT-CO2, CKMT1A, ACOT7, ATPAF2, IDH3A, PYCR2, MRPL12, DYNLL1, ACO2, SFXN1, ETFA, STOML2, SOD1, CHCHD2, PDHB, PPP1CC, CLPP, HADHB, AK2, CS, ACAA2
